Paper: PMC3784987
Source: Rummagene, which extracts columns of genes from supplementary tables. Genes are given as human symbols even where the study used another organism, and not in the table's order.

Column: v1.xml-Table_1-Gene
Genes (11): PDGFRA, BRAF, PTEN, EGFR, RAF1, PIK3CA, NF1, PIK3R1, KRAS, NRAS, MET
